Paper: PMC4314800
Source: Rummagene, which extracts columns of genes from supplementary tables. Genes are given as human symbols even where the study used another organism, and not in the table's order.

Column: 12967_2015_Article_395.pdf-4-Gene_name
Genes (10): THRB, UCP1, ADRB2, ADRB3, UCP2, DIO1, UCP3, DIO2, ADRB1, THRA

Column: 12967_2015_395_MOESM1_ESM.docx-0-Gene
Genes (12): ACTB, UCP2, DIO1, UCP3, DIO2, ADRB1, THRB, PPARG, UCP1, THRA, ADRB2, ADRB3

Column: 12967_2015_395_MOESM2_ESM.docx-0-Gene
Genes (5): ADRB2, ADRB3, THRA, DIO2, THRB
